Gene lists read by software from the paper's tables and supplementary files (Rummagene). Names were converted to human gene symbols, whatever the organism studied; row order is not kept.

Genes (5): C2, C3, C4A, C5, C6
Column: sensors-18-03554.nxml--Unnamed_0
Caption: true negative (correctly rejected), false positive (incorrectly identified), and false negative (incorrectly rejected), respectively. **Table 2**  Overall accuracy of 26 classes and 36 classesCombinationC1C2C3C4C5C6Average

Paper: PMC6210690
